Source: Rummagene, which extracts columns of genes from supplementary tables. Genes are given as human symbols even where the study used another organism, and not in the table's order.

Genes (1954): AASDH, ABAT, ABCA1, ABCA5, ABCA6, ABCB9, ABCC1, ABCC5, ABCD2, ABCF1, ABCG1, ABHD10, ABHD12, ABHD4, ABHD6, ABI3, ABL2, ABLIM3, ABR, ABTB2, ACADM, ACAT2, ACE, ACO1, ACOT11, ACOT13, ACOX1, ACOX2, ACOX3, ACP2, ACP3, ACP5, ACSF2, ACSL1, ACSL4, ACSL5, ACSS1, ACSS2, ACTB, ACVR1B, ACVRL1, ADA, ADA2, ADAM12, ADAM15, ADAM17, ADAM19, ADAMTS14, ADAMTSL4, ADARB1, ADCY7, ADD2, ADD3, ADGRE1, ADGRG2, ADH5, ADISSP, ADK, ADORA2B, ADPGK, ADPRH, ADRA2B, ADRB2, AFAP1L1, AFMID, AGPS, AHCTF1, AHCY, AHCYL1, AHNAK2, AHR, AHRR, AICDA, AIF1, AK4, AK8, AKIP1, AKR1B1, AKT3, ALAD, ALAS1, ALCAM, ALDH1A1, ALDH1B1, ALDH3A2, ALDH3B1, ALDH5A1, ALDH7A1, AMDHD2, AMIGO1, AMMECR1L, AMPD2, AMPD3, ANAPC7, ANGEL2, ANKH, ANKLE2, ANKRD1, ANO5, ANP32A, ANPEP, ANXA11, ANXA2, ANXA4, ANXA9, AP1S2, AP2A2, AP3S1, APBA1, APMAP, APOC1, APOL3, APOO, APPL1, APPL2, ARAP1, AREG, ARFGAP3, ARFRP1, ARHGAP15, ARHGAP18, ARHGAP21, ARHGAP24, ARHGAP25, ARHGAP35, ARHGAP4, ARHGDIB, ARHGEF1, ARHGEF17, ARHGEF2, ARHGEF3, ARHGEF5, ARID2, ARID3A, ARID5B, ARL5B, ARL6IP5, ARMC10, ARMC2, ARMCX3, ARMCX6, ARPIN, ARRB1, ASAH1, ASAP2, ASB13, ASB6, ASIC1, ASNS, ASRGL1, ASXL1, ATF5, ATG2A, ATG4C, ATG4D, ATP1B1, ATP1B2, ATP6AP2, ATP6V0A1, ATP6V0D1, ATP6V0D2, ATP8A1, ATP8B2, ATP8B4, ATPAF1, ATXN1, ATXN10, B3GLCT, B3GNT2, B4GALT1, BAALC, BABAM2, BACE1, BACH2, BAIAP2, BAZ1A, BAZ2B, BCKDHB, BCL10, BCL11B, BCL2L11, BCL3, BCL6, BCL9L, BCR, BEGAIN, BEX3, BHLHE40, BHLHE41, BID, BIRC3, BLNK, BLTP2, BLVRB, BMAL2, BMERB1, BMF, BMP2K, BMP6, BNIP3L, BRCA2, BRD4, BRI3BP, BRMS1L, BRPF1, BRWD3, BSDC1, BTBD19, BTBD6, BTBD9, BTD, BTG1, BTG2, BTG3, BTK, BTN2A1, C11orf21, C16orf54, C19orf38, C1QTNF1, C1RL, C1orf115, C1orf162, C1orf21, C22orf39, C22orf42, C2orf76, C3, C5AR2, CA11, CA12, CAB39, CACYBP, CAD, CALHM2, CALM2, CALR, CAMK1, CAMK1D, CAMK2B, CAMK2G, CAMK4, CAMKK2, CANT1, CAP1, CAPN11, CAPRIN2, CAPS, CARD14, CARD16, CARMIL1, CARMIL3, CARNS1, CARS2, CASP9, CASS4, CAST, CAT, CAV1, CAVIN1, CBFA2T3, CBR3, CC2D2A, CCDC102B, CCDC112, CCDC57, CCDC88C, CCDC92, CCDC9B, CCL1, CCL17, CCL2, CCL22, CCL3, CCL3L3, CCL4, CCL4L2, CCL5, CCL7, CCL8, CCM2L, CCN3, CCND1, CCNK, CCNT1, CCNY, CCR4, CCR7, CCSAP, CD101, CD163, CD180, CD2, CD22, CD226, CD274, CD28, CD2AP, CD300LB, CD302, CD36, CD37, CD38, CD4, CD40, CD44, CD48, CD5, CD55, CD58, CD7, CD80, CD82, CD83, CD9, CD96, CD99, CDA, CDC42EP2, CDCA7L, CDK12, CDK14, CDK5RAP2, CDYL, CDYL2, CEBPA, CEBPB, CEBPZOS, CELF1, CELSR1, CEP170, CEPT1, CERS2, CFAP58, CFB, CFD, CFLAR, CFP, CHD1, CHD1L, CHI3L1, CHI3L2, CHIC2, CHN1, CHPT1, CHRD, CHRNB1, CHST11, CHST13, CHST2, CHST3, CHUK, CIPC, CITED2, CKB, CLCF1, CLCN4, CLDND1, CLEC2D, CLEC4D, CLEC4E, CLIC5, CLIP2, CLK1, CLK3, CLMN, CLN6, CMBL, CMTM7, CMTM8, CNDP2, CNEP1R1, CNN2, CNOT12, CNOT3, COA6, COL23A1, COL4A2, COMMD7, COMMD9, COQ10B, COQ8A, CORO1B, CORO1C, CORO2A, COTL1, COX20, COXFA4L3, CP, CPE, CPM, CPNE2, CPNE8, CPNE9, CPT1A, CPVL, CR1, CRABP2, CREB5, CREBRF, CRIM1, CRLS1, CRTAP, CRTC2, CRTC3, CRYL1, CRYZ, CSF1, CSF2RB, CSF3R, CSNK1G3, CSRNP1, CST3, CSTF2, CTDSPL, CTNNA1, CTNNBIP1, CTSB, CTSF, CTSS, CTSV, CTTN, CUEDC1, CX3CL1, CXCL1, CXCL13, CXCL16, CXCL3, CXCL5, CXCL8, CXCR3, CXCR4, CXCR5, CXCR6, CYB561, CYBRD1, CYFIP1, CYLD, CYP1B1, CYP27B1, CYP4F22, CYP4V2, CYP4X1, CYSLTR1, CYTH4, CYTL1, DAB2, DAGLA, DAPK2, DAXX, DBI, DBP, DCAF1, DCAF15, DCK, DCLK2, DCP1A, DCUN1D3, DDA1, DDAH2, DDIAS, DDIT4, DDIT4L, DDX23, DDX28, DDX60L, DEF8, DENND2D, DENND4C, DENND5A, DENND6A, DEPP1, DEPTOR, DESI1, DGLUCY, DHCR24, DHCR7, DHRS1, DHRS9, DHX16, DHX8, DIP2C, DIPK2A, DIRAS1, DIRAS2, DMPK, DMWD, DNAAF1, DNAH1, DNAJA1, DNAJB5, DNAJB6, DNAJC25, DNAJC3, DNASE2, DNASE2B, DNMT3A, DNTTIP2, DOCK5, DOK2, DOLK, DOT1L, DPEP2, DPP9, DRAM1, DRAM2, DRC8, DSG2, DSTN, DTNB, DTX2, DUSP16, DUSP2, DUSP3, DUSP4, DUSP5, DUSP8, DVL3, DYNLL2, DYNLT3, DYSF, EBI3, ECE1, EDN1, EED, EEF1AKMT3, EEIG1, EEPD1, EHBP1L1, EHD1, EHD4, EID3, EIF1B, ELF4, ELK1, ELL2, ELMO1, ELOA, ELOVL6, EMP1, EMSY, ENO2, ENOPH1, ENTPD4, ENTPD6, EOGT, EPAS1, EPDR1, EPHB6, EPHX1, EPOP, EPS8, EREG, ERG28, ERGIC1, ERMP1, ERN1, ERP29, ESYT1, ETFA, ETS1, ETS2, ETV3, EVL, EWSR1, EXTL2, EYA3, F5, FABP3, FABP4, FABP5, FADS2, FADS3, FAIM2, FAM107B, FAM124A, FAM131B, FAM174B, FAM20A, FAM219A, FAM219B, FAM78A, FAM81A, FANCE, FAR1, FARP1, FBRS, FBXL19, FBXL5, FBXO15, FBXO22, FBXO32, FBXO38, FCGR1A, FCGR3A, FCGRT, FCMR, FCN1, FCRLA, FDFT1, FDPS, FECH, FES, FEZ2, FFAR2, FFAR4, FGD2, FHIP1B, FHL1, FHOD1, FIGNL1, FKBP5, FKBP9, FLI1, FLOT1, FLRT2, FLVCR2, FMNL1, FMNL3, FN3KRP, FNDC3A, FNDC3B, FNIP1, FOSL2, FOXJ3, FOXP4, FOXRED2, FPR3, FRMD3, FRMD4A, FRMD4B, FUCA1, FUT4, FYB1, FZD1, FZD7, G0S2, GAA, GALC, GALK1, GALM, GALNT1, GAS2L3, GAS7, GATA2, GATM, GBP3, GCA, GCC2, GCH1, GCLC, GCLM, GCNT1, GCNT4, GEM, GFPT2, GGA2, GGTA1, GIMAP8, GK, GLIPR2, GLIS3, GLO1, GLRX, GLRX5, GLS, GLUD1, GLUL, GMEB1, GMIP, GNAS, GNG7, GNGT2, GNPDA1, GOLGA7B, GOLGA8B, GP1BA, GPA33, GPAT2, GPD1, GPD1L, GPER1, GPNMB, GPR132, GPR137C, GPR155, GPR157, GPR171, GPR3, GPR34, GPR65, GPX3, GRAMD1A, GRAMD4, GRAP2, GREM1, GRHPR, GRIN3A, GRN, GSG1, GSK3A, GSTK1, GTF3C1, GTPBP1, GTPBP4, GUSB, GZMB, H6PD, HAAO, HACD2, HACD4, HADH, HADHA, HADHB, HAL, HAMP, HARS1, HAVCR2, HBEGF, HCAR2, HCAR3, HCK, HCST, HDAC4, HDAC5, HDAC9, HDGF, HDLBP, HEATR3, HEBP1, HECTD2, HELB, HES1, HEXA, HEXB, HGF, HGSNAT, HHEX, HIBADH, HIC1, HIF1A, HILPDA, HIVEP2, HLA-DPA1, HMG20B, HMGA1, HMGCR, HMGCS1, HMGN5, HNRNPL, HOMER3, HOPX, HPCAL1, HPD, HPRT1, HPS1, HS1BP3, HS3ST2, HS3ST3A1, HS3ST3B1, HS6ST1, HSD11B1, HSD17B11, HSD17B4, HSD3B7, HSDL2, HSPA2, HSPA8, HTRA1, HVCN1, ICAM1, ICAM2, ICAM4, ICMT, IDH1, IDH2, IDO1, IDO2, IER3, IFFO2, IFI30, IFNAR1, IFNGR2, IGFBP4, IGFBP6, IGFN1, IGSF6, IKBIP, IKZF1, IKZF4, IL12RB2, IL13, IL15RA, IL17RA, IL18BP, IL18R1, IL1A, IL1B, IL1R1, IL1RN, IL23A, IL2RA, IL2RB, IL32, IL36B, IL4I1, IL6R, IL6ST, IL7R, IMPDH1, INF2, INHBA, INHBE, INKA2, INPP4A, INSIG2, IPPK, IQCE, IRAK1, IRAK2, IRAK3, IRF4, IRS2, ISYNA1, ITGA1, ITGA3, ITGA5, ITGAE, ITGAV, ITGB2, ITGB5, ITGB8, ITIH1, ITIH3, ITK, ITM2B, ITPKB, ITPR3, ITPRIP, ITSN1, JADE2, JAG1, JAK3, JAZF1, JDP2, JMJD1C, JUN, KANK1, KANSL3, KAT2A, KCNA2, KCNAB2, KCNE3, KCNJ5, KCNK13, KCNMA1, KCNN4, KCNQ1, KCTD12, KCTD13, KCTD15, KCTD2, KCTD6, KDM2A, KDM6A, KDM6B, KEL, KIAA0753, KIAA0930, KIAA1217, KIF13B, KIF17, KIF3B, KIFC2, KLF16, KLF3, KLF5, KLF9, KLHL21, KLHL28, KLHL30, KLHL5, KMO, KMT5B, KPNA2, KPNB1, KRABD5, KRCC1, KYNU, LAD1, LAG3, LAMA5, LAMB1, LAMB2, LAMB3, LAMP1, LAMP2, LAMP3, LAMTOR3, LAT2, LCP1, LCP2, LDHD, LDLRAP1, LEMD2, LGALS3, LGALSL, LGR4, LHFPL2, LHPP, LHX2, LIAS, LIF, LILRA1, LILRB1, LILRB2, LILRB5, LIMK2, LIPA, LLGL2, LMBRD1, LMO2, LMO4, LMTK2, LOXL3, LPAR1, LPAR4, LPAR6, LPCAT1, LPCAT2, LPCAT3, LPCAT4, LRATD2, LRG1, LRP11, LRP12, LRP3, LRP5, LRP8, LRPAP1, LRRC32, LRRC4, LRRC61, LRRC8A, LRRC8B, LRRC8D, LRRFIP2, LRRK2, LRWD1, LSM14B, LSP1, LSR, LSS, LTA4H, LTB4R, LY75, LY86, LY9, LYN, LYPD3, LYST, LYZ, M1AP, MACROH2A1, MAD1L1, MADD, MAF, MAFF, MAFG, MAFK, MAMLD1, MANEAL, MAP2K3, MAP2K6, MAP3K8, MAP3K9, MAP6D1, MAPK3, MAPK8, MAPKAP1, MAPKAPK3, MARCHF2, MARCKS, MARCKSL1, MARK3, MARS1, MARVELD1, MAST4, MASTL, MAZ, MBOAT1, MBP, MCL1, MCOLN2, MDFIC, MDH1, MDM2, MED13, MEF2C, MEF2D, MEI1, MERTK, MET, MFSD1, MFSD2A, MGAT5, MGST1, MGST3, MICAL1, MIER3, MIF4GD, MIIP, MINDY1, MINDY3, MIPEP, MITF, MKNK1, MLEC, MLLT6, MMAB, MMD, MMP1, MMP10, MMP14, MMP17, MMP7, MMS19, MN1, MNDA, MOB2, MON1B, MOSPD2, MPC1, MPG, MPI, MPP1, MPZL1, MRC2, MRM2, MRPS27, MRPS6, MRS2, MS4A14, MS4A4A, MS4A6A, MS4A7, MSANTD3, MSC, MSI2, MSMO1, MSR1, MSRA, MTARC1, MTARC2, MTCH2, MTF1, MTHFD2, MTMR1, MTMR9, MTURN, MVK, MXD1, MXI1, MXRA7, MYADM, MYBPH, MYEOV, MYH11, MYO15B, MYO1B, MYO1E, MYO1G, MYOZ1, MYRF, N4BP1, N4BP2L1, NAA16, NAAA, NAB1, NACC2, NAF1, NAIP, NAMPT, NANOS1, NAP1L1, NAV2, NBN, NBPF1, NBPF19, NCAM1, NCAPH, NCEH1, NCF1, NCF2, NCOA7, NDP, NDRG1, NDRG4, NEK6, NEMP1, NES, NEURL3, NF1, NFATC2, NFATC3, NFE2L1, NFE2L2, NFE2L3, NFIL3, NFKB1, NFKB2, NFKBIZ, NGLY1, NHSL2, NINJ1, NIPAL4, NIPSNAP3A, NISCH, NKIRAS2, NLRC5, NLRP12, NNT, NOD1, NOXA1, NPL, NPLOC4, NPR1, NPTXR, NR1H3, NR3C1, NR4A3, NR5A2, NRCAM, NRGN, NRP2, NSMAF, NSMF, NSUN3, NT5DC2, NTAN1, NTNG2, NUB1, NUCB1, NUDT16, NUP50, NUP98, NUPR1, OAZ2, OBSL1, OCSTAMP, OGFRL1, OLFML3, OLR1, OMG, OPN3, OPRL1, ORAI1, ORAI2, ORC4, OSBP2, OSBPL11, OSBPL1A, OTOA, OTUB2, OTUD1, OTUD4, OTUD7B, OTULINL, OXER1, P2RX1, P2RY1, P2RY11, P2RY13, P3H2, PABPC1, PABPC4, PACC1, PADI4, PAK1, PAN3, PAPSS1, PAQR4, PAQR8, PARD6B, PARL, PARP1, PARVG, PBX4, PBXIP1, PCDH12, PCGF2, PCNX1, PCSK6, PCYOX1, PDE4B, PDE4DIP, PDGFB, PDHB, PDHX, PDIA6, PDK2, PDLIM2, PDP1, PEBP1, PECAM1, PEDS1, PELI3, PEPD, PER3, PEX19, PFDN1, PGBD5, PGM5, PHETA1, PHF11, PHF3, PHIP, PHLDA1, PHYH, PHYHD1, PI4KA, PIEZO1, PIGF, PIGK, PIK3IP1, PIK3R5, PIM1, PIM2, PIM3, PINK1, PINLYP, PIP4K2A, PIP4K2B, PIPOX, PISD, PITHD1, PKIB, PLA2G15, PLA2G4A, PLAGL2, PLAT, PLAU, PLAUR, PLB1, PLBD1, PLCB2, PLCB4, PLD2, PLD3, PLEKHG4, PLEKHM2, PLEKHM3, PLIN3, PLK3, PLPBP, PLPP6, PLSCR1, PLXDC2, PLXNA1, PLXNB2, PLXNC1, PMEPA1, PMFBP1, PNKD, PNPLA1, PNPLA7, PNRC1, POLE3, POLR1H, POLR3D, POM121C, PON2, POU2F2, PPFIBP2, PPIF, PPM1E, PPM1N, PPP1CC, PPP1R10, PPP1R15B, PPP1R18, PPP2R3A, PPP2R5A, PPP3CC, PPP4R2, PPT1, PRAG1, PRAM1, PRCD, PRCP, PRDM1, PRELID3A, PRKACB, PRKAR1B, PRKCB, PRKX, PRMT1, PRNP, PROC, PROCR, PRP4K, PRPF3, PRPS2, PRSS21, PRXL2A, PSD3, PSEN1, PSMA3, PSMD11, PSMD12, PSTPIP2, PTBP1, PTGER4, PTGES, PTGFRN, PTGIR, PTGS2, PTK2B, PTK6, PTPN12, PTPN2, PTPRF, PTPRJ, PTPRM, PTPRO, PVR, PXN, PXYLP1, PYCARD, PYGB, PYGL, QPRT, R3HCC1L, RAB11A, RAB21, RAB29, RAB31, RAB32, RAB34, RAB35, RAB38, RAB3IL1, RAB3IP, RAB42, RAB7A, RAB7B, RAB8B, RADX, RAF1, RALBP1, RALGPS2, RAP1B, RAP2A, RAP2B, RAP2C, RAPGEF2, RARRES1, RASAL3, RASGRP1, RASGRP4, RASL11B, RASL12, RASSF2, RASSF3, RASSF4, RASSF5, RBBP7, RBM15, RCBTB2, RCCD1, RCN1, RDX, REEP5, REL, RELA, RELB, REPS2, RET, RETSAT, RFFL, RFTN1, RGL1, RGS10, RGS12, RGS14, RGS16, RGS3, RHBDD2, RHBDF2, RHCG, RHOA, RHOBTB1, RHOBTB2, RHOBTB3, RHOD, RHOQ, RICTOR, RILPL2, RIMS3, RIN2, RIN3, RIPK2, RIT1, RLF, RMC1, RNASE1, RNASE6, RNASET2, RND1, RNF121, RNF125, RNF130, RNF141, RNF144B, RNF166, RNF169, RNF187, RNF19B, RNF207, RNH1, RNPEPL1, ROR1, RORA, RPGR, RPIA, RPL26L1, RPN1, RPP25, RPS6KA1, RPS6KA2, RPS6KA4, RRAD, RRAGB, RRAGD, RRAS2, RSF1, RSU1, RTKN, RTL3, RTL8C, RTN3, RTN4, RTN4R, RUFY1, RUNX2, RXRA, RYBP, S100A4, SACK1G, SAFB, SAMD4A, SAMD8, SAMHD1, SAMSN1, SARAF, SASH3, SAT1, SAXO6, SBNO2, SCAF4, SCAMP2, SCAMP4, SCAMP5, SCARB1, SCARB2, SCARF1, SCCPDH, SCIN, SCP2, SCUBE2, SDC3, SDC4, SDHA, SDHC, SEC11A, SEC14L1, SELENOP, SEMA3A, SEMA3G, SEMA4A, SEMA4D, SEMA6B, SEMA7A, SEPTIN4, SEPTIN9, SERINC2, SERPINB2, SERPINB9, SERPINE1, SERPINF1, SESN1, SETD3, SETDB2, SEZ6L2, SFT2D1, SFXN3, SGPP1, SGPP2, SH2D2A, SH3BGRL, SH3BP5L, SH3PXD2A, SH3TC1, SHB, SHC4, SHF, SHMT1, SHTN1, SIAE, SIDT2, SIGLEC10, SIK3, SINHCAF, SIRAL1, SIRPB1, SIRT2, SKIL, SLA, SLAMF1, SLAMF6, SLAMF7, SLC11A2, SLC12A9, SLC15A3, SLC16A3, SLC16A6, SLC19A1, SLC1A2, SLC1A4, SLC24A4, SLC25A1, SLC25A23, SLC25A29, SLC25A30, SLC25A40, SLC25A43, SLC25A44, SLC26A11, SLC27A1, SLC2A1, SLC2A6, SLC2A9, SLC30A4, SLC31A2, SLC35A1, SLC35B2, SLC35E3, SLC35F2, SLC35F6, SLC36A1, SLC36A4, SLC37A2, SLC38A6, SLC39A10, SLC39A11, SLC39A13, SLC39A14, SLC39A8, SLC40A1, SLC41A2, SLC43A2, SLC43A3, SLC45A4, SLC46A1, SLC46A3, SLC47A1, SLC48A1, SLC51B, SLC5A3, SLC66A3, SLC68A1, SLC7A11, SLC7A5, SLC9D1, SLCO2B1, SLCO4A1, SLF2, SLFN11, SLFN5, SLMAP, SLX4IP, SMARCA4, SMC5, SMOX, SMPD2, SMPDL3A, SMURF1, SNAI3, SNAP29, SNIP1, SNRK, SNX10, SNX2, SNX24, SNX30, SNX5, SNX8, SNX9, SOCS3, SORBS1, SORBS3, SORD, SOWAHD, SOX12, SOX4, SP100, SP4, SPAG1, SPARC, SPATA12, SPATA13, SPINT1, SPN, SPNS2, SPOCK2, SPON2, SPRED1, SPRY2, SPTBN2, SQSTM1, SRC, SRCAP, SRD5A3, SREBF1, SRGN, SRP68, SRSF12, SRXN1, SS18, SSBP4, SSH1, SSR3, ST14, ST3GAL1, ST3GAL4, ST6GALNAC2, STAB1, STAC, STAP2, STARD13, STAT4, STAT5A, STIM2, STK17A, STK24, STK25, STK26, STK35, STK38L, STRADB, STRIP2, STX11, STX3, SULF2, SULT1A1, SUMF1, SUMO3, SUN2, SUPT6H, SUSD6, SYK, SYNE3, SYNGR2, SYNGR3, SYP, SYT11, SYT12, SYT7, SYTL1, TADA3, TAF1D, TAF4, TAGLN3, TAMALIN, TANK, TAP2, TARS1, TASOR2, TBC1D10C, TBC1D14, TBC1D16, TBC1D2, TBC1D22B, TBC1D25, TBC1D2B, TBC1D4, TBC1D9, TBCD, TBKBP1, TBX21, TBXA2R, TBXAS1, TCEAL3, TCEAL4, TCEAL8, TCF12, TCF4, TCF7L2, TCHP, TCN2, TDG, TDO2, TDP1, TDRD3, TDRD9, TECR, TEF, TENT4A, TENT5A, TEX2, TFEC, TFRC, TGFA, TGFBI, TGFBR2, TGFBR3, TGIF2, TGM2, THADA, THAP2, THAP8, THBS1, THRA, TIAM2, TIFA, TIMM21, TIMP1, TIMP2, TIPE3, TJP2, TK2, TLE1, TLK2, TLN2, TLNRD1, TLR4, TM2D2, TM4SF1, TM6SF1, TMC6, TMC8, TMCC1, TMCC3, TMED10, TMEM121B, TMEM132A, TMEM138, TMEM144, TMEM14C, TMEM150B, TMEM170B, TMEM183A, TMEM218, TMEM223, TMEM243, TMEM266, TMEM37, TMEM52B, TMEM59, TMEM71, TMEM80, TMEM88, TMEM97, TMEM9B, TMIGD3, TMLHE, TMT1A, TNF, TNFAIP2, TNFAIP3, TNFAIP6, TNFAIP8, TNFRSF10A, TNFRSF11A, TNFRSF11B, TNFRSF18, TNFRSF1B, TNFRSF21, TNFRSF25, TNFRSF4, TNFRSF8, TNFRSF9, TNFSF12, TNFSF15, TNFSF4, TNFSF8, TNFSF9, TNIK, TNIP1, TNIP2, TNIP3, TNKS, TNS1, TOMM34, TP53I11, TP53I3, TP53INP2, TPBG, TPCN1, TPD52L2, TPM2, TPMT, TPP1, TPST2, TRAF1, TRAF2, TRAF3, TRAF3IP2, TRAF3IP3, TRAF5, TRAFD1, TRAM2, TRAPPC14, TREM2, TREML1, TRIAP1, TRIM31, TRIM47, TRIM65, TRIP10, TRIP6, TRIQK, TRMT5, TRMT9B, TRPA1, TRPV2, TSC22D1, TSFM, TSHZ2, TSKU, TSPAN15, TSPAN17, TSPAN32, TSPAN4, TTC3, TTC9, TTLL4, TTPAL, TUBA1A, TUBA1B, TUBA4A, TUBB2A, TUBE1, TUT1, TWNK, TXN, TXNDC16, TXNRD3, UAP1L1, UBAP1, UBASH3B, UBE2J1, UBE2R2, UBE2Z, UBP1, UCP2, ULK3, UNC119, UNC13A, UNC13B, UNC5B, UNKL, USF2, USP11, USP12, USP3, USP47, USP53, USP6NL, UTP23, UTP25, UXS1, VAMP3, VASH1, VAT1, VAV1, VCL, VCP, VDR, VEGFA, VEGFB, VGLL4, VILL, VIPR1, VKORC1L1, VMA22, VNN1, VOPP1, VPS26B, VPS35L, VPS37C, VSIG4, VWA5A, VWF, WARS2, WASF2, WDR1, WDR91, WIPF1, WLS, WNT5A, WTAP, XIRP1, XRN1, XYLT1, YARS1, YBX1, YIPF6, YPEL2, YPEL4, YWHAB, YWHAH, ZBED3, ZBED5, ZBTB17, ZBTB4, ZC2HC1A, ZC3H12A, ZC3H12C, ZC3H12D, ZCCHC24, ZDHHC18, ZDHHC2, ZDHHC5, ZDHHC7, ZDHHC8, ZFAND3, ZFX, ZFYVE21, ZFYVE27, ZHX3, ZMAT3, ZMIZ2, ZMYM3, ZMYND8, ZNF207, ZNF263, ZNF277, ZNF317, ZNF395, ZNF404, ZNF469, ZNF470, ZNF512, ZNF548, ZNF589, ZNF644, ZNF655, ZNF697, ZNFX1, ZP3, ZSWIM4, ZSWIM5, ZYX
Column: 44319_2024_69_MOESM1_ESM.xls-HRV16_vs_MI-Ensembl

Genes (1952): AASDH, ABAT, ABCA1, ABCA5, ABCA6, ABCB9, ABCC1, ABCC5, ABCD2, ABCF1, ABCG1, ABHD10, ABHD12, ABHD4, ABHD6, ABI3, ABL2, ABLIM3, ABR, ABTB2, ACADM, ACAT2, ACE, ACO1, ACOT11, ACOT13, ACOX1, ACOX2, ACOX3, ACP2, ACP3, ACP5, ACSF2, ACSL1, ACSL4, ACSL5, ACSS1, ACSS2, ACTB, ACVR1B, ACVRL1, ADA, ADA2, ADAM12, ADAM15, ADAM17, ADAM19, ADAMTS14, ADAMTSL4, ADARB1, ADCY7, ADD2, ADD3, ADGRE1, ADGRG2, ADH5, ADISSP, ADK, ADORA2B, ADPGK, ADPRH, ADRA2B, ADRB2, AFAP1L1, AFMID, AGPS, AHCTF1, AHCY, AHCYL1, AHNAK2, AHR, AHRR, AICDA, AIF1, AK4, AK8, AKIP1, AKR1B1, AKT3, ALAD, ALAS1, ALCAM, ALDH1A1, ALDH1B1, ALDH3A2, ALDH3B1, ALDH5A1, ALDH7A1, AMDHD2, AMIGO1, AMMECR1L, AMPD2, AMPD3, ANAPC7, ANGEL2, ANKH, ANKLE2, ANKRD1, ANO5, ANP32A, ANPEP, ANXA11, ANXA2, ANXA4, ANXA9, AP1S2, AP2A2, AP3S1, APBA1, APMAP, APOC1, APOL3, APOO, APPL1, APPL2, ARAP1, AREG, ARFGAP3, ARFRP1, ARHGAP15, ARHGAP18, ARHGAP21, ARHGAP24, ARHGAP25, ARHGAP35, ARHGAP4, ARHGDIB, ARHGEF1, ARHGEF17, ARHGEF2, ARHGEF3, ARHGEF5, ARID2, ARID3A, ARID5B, ARL5B, ARL6IP5, ARMC10, ARMC2, ARMCX3, ARMCX6, ARPIN, ARRB1, ASAH1, ASAP2, ASB13, ASB6, ASIC1, ASNS, ASRGL1, ASXL1, ATF5, ATG2A, ATG4C, ATG4D, ATP1B1, ATP1B2, ATP6AP2, ATP6V0A1, ATP6V0D1, ATP6V0D2, ATP8A1, ATP8B2, ATP8B4, ATPAF1, ATXN1, ATXN10, B3GLCT, B3GNT2, B4GALT1, BAALC, BABAM2, BACE1, BACH2, BAIAP2, BAZ1A, BAZ2B, BCKDHB, BCL10, BCL11B, BCL2L11, BCL3, BCL6, BCL9L, BCR, BEGAIN, BEX3, BHLHE40, BHLHE41, BID, BIRC3, BLNK, BLTP2, BLVRB, BMAL2, BMERB1, BMF, BMP2K, BMP6, BNIP3L, BRCA2, BRD4, BRI3BP, BRMS1L, BRPF1, BRWD3, BSDC1, BTBD19, BTBD6, BTBD9, BTD, BTG1, BTG2, BTG3, BTK, BTN2A1, C11orf21, C16orf54, C19orf38, C1QTNF1, C1RL, C1orf115, C1orf162, C1orf21, C22orf39, C22orf42, C2orf76, C3, C5AR2, CA11, CA12, CAB39, CACYBP, CAD, CALHM2, CALM2, CALR, CAMK1, CAMK1D, CAMK2B, CAMK2G, CAMK4, CAMKK2, CANT1, CAP1, CAPN11, CAPRIN2, CAPS, CARD14, CARD16, CARMIL1, CARMIL3, CARNS1, CARS2, CASP9, CASS4, CAST, CAT, CAV1, CAVIN1, CBFA2T3, CBR3, CC2D2A, CCDC102B, CCDC112, CCDC57, CCDC88C, CCDC92, CCDC9B, CCL1, CCL17, CCL2, CCL22, CCL3, CCL3L3, CCL4, CCL4L2, CCL5, CCL7, CCL8, CCM2L, CCND1, CCNK, CCNT1, CCNY, CCR4, CCR7, CCSAP, CD101, CD163, CD180, CD2, CD22, CD226, CD274, CD28, CD2AP, CD300LB, CD302, CD36, CD37, CD38, CD4, CD40, CD44, CD48, CD5, CD55, CD58, CD7, CD80, CD82, CD83, CD9, CD96, CD99, CDA, CDC42EP2, CDCA7L, CDK12, CDK14, CDK5RAP2, CDYL, CDYL2, CEBPA, CEBPB, CEBPZOS, CELF1, CELSR1, CEP170, CEPT1, CERS2, CFAP58, CFB, CFD, CFLAR, CFP, CHD1, CHD1L, CHI3L1, CHI3L2, CHIC2, CHN1, CHN2, CHPT1, CHRD, CHRNB1, CHST11, CHST13, CHST2, CHST3, CHUK, CIPC, CITED2, CKB, CLCF1, CLCN4, CLDND1, CLEC2D, CLEC4D, CLEC4E, CLIC5, CLIP2, CLK1, CLK3, CLMN, CLN6, CMBL, CMTM7, CMTM8, CNDP2, CNEP1R1, CNN2, CNOT12, CNOT3, COA6, COL23A1, COL4A2, COMMD7, COMMD9, COQ10B, COQ8A, CORO1B, CORO1C, CORO2A, COTL1, COX20, COXFA4L3, CP, CPE, CPM, CPNE2, CPNE8, CPNE9, CPT1A, CPVL, CR1, CRABP2, CREB5, CREBRF, CRIM1, CRLS1, CRTAP, CRTC2, CRTC3, CRYL1, CRYZ, CSF1, CSF2RB, CSF3R, CSNK1G3, CSRNP1, CST3, CSTF2, CTDSPL, CTNNA1, CTNNBIP1, CTSB, CTSF, CTSS, CTSV, CTTN, CUEDC1, CX3CL1, CXCL1, CXCL13, CXCL16, CXCL3, CXCL5, CXCL8, CXCR3, CXCR4, CXCR5, CXCR6, CYB561, CYBRD1, CYFIP1, CYLD, CYP1B1, CYP27B1, CYP4F22, CYP4V2, CYP4X1, CYSLTR1, CYTH4, CYTL1, DAB2, DAGLA, DAPK2, DAXX, DBI, DBP, DCAF1, DCAF15, DCK, DCLK2, DCP1A, DCUN1D3, DDA1, DDAH2, DDIAS, DDIT4, DDIT4L, DDX23, DDX28, DDX60L, DEF8, DENND2D, DENND4C, DENND5A, DENND6A, DEPP1, DEPTOR, DESI1, DGLUCY, DHCR24, DHCR7, DHRS1, DHRS9, DHX16, DHX8, DIP2C, DIPK2A, DIRAS1, DIRAS2, DMPK, DMWD, DNAAF1, DNAH1, DNAJA1, DNAJB5, DNAJB6, DNAJC25, DNAJC3, DNASE2, DNASE2B, DNMT3A, DNTTIP2, DOCK5, DOK2, DOLK, DOT1L, DPEP2, DPP9, DRAM1, DRAM2, DRC8, DSG2, DSTN, DTNB, DTX2, DUSP16, DUSP2, DUSP3, DUSP4, DUSP5, DUSP8, DVL3, DYNLL2, DYNLT3, DYSF, EBI3, ECE1, EDN1, EED, EEF1AKMT3, EEIG1, EEPD1, EHBP1L1, EHD1, EHD4, EID3, EIF1B, ELF4, ELK1, ELL2, ELMO1, ELOA, ELOVL6, EMP1, EMSY, ENO2, ENOPH1, ENTPD4, ENTPD6, EOGT, EPAS1, EPDR1, EPHB6, EPHX1, EPOP, EPS8, EREG, ERG28, ERGIC1, ERMP1, ERN1, ERP29, ESYT1, ETFA, ETS1, ETS2, ETV3, EVL, EWSR1, EXTL2, EYA3, F5, FABP3, FABP4, FABP5, FADS2, FADS3, FAIM2, FAM107B, FAM124A, FAM131B, FAM174B, FAM20A, FAM219A, FAM219B, FAM78A, FAM81A, FANCE, FAR1, FARP1, FBRS, FBXL19, FBXL5, FBXO15, FBXO22, FBXO32, FBXO38, FCGR1A, FCGR3A, FCGRT, FCMR, FCN1, FCRLA, FDFT1, FDPS, FECH, FES, FEZ2, FFAR2, FFAR4, FGD2, FHIP1B, FHL1, FHOD1, FIGNL1, FKBP5, FKBP9, FLI1, FLOT1, FLRT2, FLVCR2, FMNL1, FMNL3, FN3KRP, FNDC3A, FNDC3B, FNIP1, FOSL2, FOXJ3, FOXP4, FOXRED2, FPR3, FRMD3, FRMD4A, FRMD4B, FUCA1, FUT4, FYB1, FZD1, FZD7, G0S2, GAA, GALC, GALK1, GALM, GALNT1, GAS2L3, GAS7, GATA2, GATM, GBP3, GCA, GCC2, GCH1, GCLC, GCLM, GCNT1, GCNT4, GEM, GFPT2, GGA2, GGTA1, GIMAP8, GK, GLIPR2, GLIS3, GLO1, GLRX, GLRX5, GLS, GLUD1, GLUL, GMEB1, GMIP, GNAS, GNG7, GNGT2, GNPDA1, GOLGA7B, GOLGA8B, GP1BA, GPA33, GPAT2, GPD1, GPD1L, GPER1, GPNMB, GPR132, GPR137C, GPR155, GPR157, GPR171, GPR3, GPR34, GPR65, GPX3, GRAMD1A, GRAMD4, GRAP2, GREM1, GRHPR, GRIN3A, GRN, GSG1, GSK3A, GSTK1, GTF3C1, GTPBP1, GTPBP4, GUSB, GZMB, H6PD, HAAO, HACD2, HACD4, HADH, HADHA, HADHB, HAL, HAMP, HARS1, HAVCR2, HBEGF, HCAR2, HCAR3, HCK, HCST, HDAC4, HDAC5, HDAC9, HDGF, HDLBP, HEATR3, HEBP1, HECTD2, HELB, HES1, HEXA, HEXB, HGF, HGSNAT, HHEX, HIBADH, HIC1, HIF1A, HILPDA, HIVEP2, HLA-DPA1, HMG20B, HMGA1, HMGCR, HMGCS1, HMGN5, HNRNPL, HOMER3, HOPX, HPCAL1, HPD, HPRT1, HPS1, HS1BP3, HS3ST2, HS3ST3A1, HS3ST3B1, HS6ST1, HSD11B1, HSD17B11, HSD17B4, HSD3B7, HSDL2, HSPA2, HSPA8, HTRA1, HVCN1, ICAM1, ICAM2, ICAM4, ICMT, IDH1, IDH2, IDO1, IDO2, IER3, IFFO2, IFI30, IFNAR1, IFNGR2, IGFBP4, IGFBP6, IGFN1, IGSF6, IKBIP, IKZF1, IKZF4, IL12RB2, IL13, IL15RA, IL17RA, IL18BP, IL18R1, IL1A, IL1B, IL1R1, IL1RN, IL23A, IL2RA, IL2RB, IL32, IL36B, IL4I1, IL6R, IL6ST, IL7R, IMPDH1, INF2, INHBA, INHBE, INKA2, INPP4A, INSIG2, IPPK, IQCE, IRAK1, IRAK2, IRAK3, IRF4, IRS2, ISYNA1, ITGA1, ITGA3, ITGA5, ITGAE, ITGAV, ITGB2, ITGB5, ITGB8, ITIH1, ITIH3, ITK, ITM2B, ITPKB, ITPR3, ITPRIP, ITSN1, JADE2, JAG1, JAK3, JAZF1, JDP2, JMJD1C, JUN, KANK1, KANSL3, KAT2A, KCNA2, KCNAB2, KCNE3, KCNJ5, KCNK13, KCNMA1, KCNN4, KCNQ1, KCTD12, KCTD13, KCTD15, KCTD2, KCTD6, KDM2A, KDM6A, KDM6B, KEL, KIAA0753, KIAA0930, KIAA1217, KIF13B, KIF17, KIF3B, KIFC2, KLF16, KLF3, KLF5, KLF9, KLHL21, KLHL28, KLHL30, KLHL5, KMO, KMT5B, KPNA2, KPNB1, KRABD5, KRCC1, KYNU, LAD1, LAG3, LAMA5, LAMB1, LAMB2, LAMB3, LAMP1, LAMP2, LAMP3, LAMTOR3, LAT2, LCP1, LCP2, LDHD, LDLRAP1, LEMD2, LGALS3, LGALSL, LGR4, LHFPL2, LHPP, LHX2, LIAS, LIF, LILRA1, LILRB1, LILRB2, LILRB5, LIMK2, LIPA, LLGL2, LMBRD1, LMO2, LMO4, LMTK2, LOXL3, LPAR1, LPAR4, LPAR6, LPCAT1, LPCAT2, LPCAT3, LPCAT4, LRATD2, LRG1, LRP11, LRP12, LRP3, LRP5, LRP8, LRPAP1, LRRC32, LRRC4, LRRC61, LRRC8A, LRRC8B, LRRC8D, LRRFIP2, LRRK2, LRWD1, LSM14B, LSP1, LSR, LSS, LTA4H, LTB4R, LY75, LY86, LY9, LYN, LYPD3, LYST, LYZ, M1AP, MACROH2A1, MAD1L1, MADD, MAF, MAFF, MAFG, MAFK, MAMLD1, MANEAL, MAP2K3, MAP2K6, MAP3K8, MAP3K9, MAP6D1, MAPK3, MAPK8, MAPKAP1, MAPKAPK3, MARCKS, MARCKSL1, MARK3, MARVELD1, MAST4, MASTL, MAZ, MBOAT1, MBP, MCL1, MCOLN2, MDFIC, MDH1, MDM2, MED13, MEF2C, MEF2D, MEI1, MERTK, MET, METTL9, MFSD1, MFSD2A, MGAT5, MGST1, MGST3, MICAL1, MIER3, MIF4GD, MIIP, MINDY1, MINDY3, MIPEP, MITF, MKNK1, MLEC, MLLT6, MMAB, MMD, MMP1, MMP10, MMP14, MMP17, MMP7, MMS19, MN1, MNDA, MOB2, MON1B, MOSPD2, MPC1, MPG, MPI, MPP1, MPZL1, MRC2, MRM2, MRPS27, MRPS6, MRS2, MS4A14, MS4A4A, MS4A6A, MS4A7, MSANTD3, MSC, MSI2, MSMO1, MSR1, MSRA, MTCH2, MTF1, MTHFD2, MTMR1, MTMR9, MTURN, MVK, MXD1, MXI1, MXRA7, MYADM, MYBPH, MYEOV, MYH11, MYO15B, MYO1B, MYO1E, MYO1G, MYOZ1, MYRF, N4BP1, N4BP2L1, NAA16, NAAA, NAB1, NACC2, NAF1, NAIP, NAMPT, NANOS1, NAP1L1, NAV2, NBN, NBPF1, NBPF19, NCAM1, NCAPH, NCEH1, NCF1, NCF2, NCOA7, NDP, NDRG1, NDRG4, NEK6, NEMP1, NES, NEURL3, NF1, NFATC2, NFATC3, NFE2L1, NFE2L2, NFE2L3, NFIL3, NFKB1, NFKB2, NFKBIZ, NGLY1, NHSL2, NINJ1, NIPAL4, NIPSNAP3A, NISCH, NKIRAS2, NLRC5, NLRP12, NNT, NOD1, NOXA1, NPL, NPLOC4, NPR1, NPTXR, NR1H3, NR3C1, NR4A3, NR5A2, NRCAM, NRGN, NRP2, NSMAF, NSMF, NSUN3, NT5DC2, NTAN1, NTNG2, NUB1, NUCB1, NUDT16, NUP50, NUP98, NUPR1, OAZ2, OBSL1, OCSTAMP, OGFRL1, OLFML3, OLR1, OMG, OPN3, OPRL1, ORAI1, ORAI2, ORC4, OSBP2, OSBPL11, OSBPL1A, OTOA, OTUB2, OTUD1, OTUD4, OTUD7B, OTULINL, OXER1, P2RX1, P2RY1, P2RY11, P2RY13, P3H2, PABPC1, PABPC4, PACC1, PADI4, PAK1, PAN3, PAPSS1, PAQR4, PAQR8, PARD6B, PARL, PARP1, PARVG, PBX4, PBXIP1, PCDH12, PCGF2, PCNX1, PCSK6, PCYOX1, PDE4B, PDE4DIP, PDGFB, PDHB, PDHX, PDIA6, PDK2, PDK3, PDLIM2, PDP1, PEBP1, PECAM1, PEDS1, PELI3, PEPD, PER3, PEX19, PFDN1, PGBD5, PGM5, PHETA1, PHF11, PHF3, PHIP, PHLDA1, PHYH, PHYHD1, PI4KA, PIEZO1, PIGF, PIGK, PIK3IP1, PIK3R5, PIM1, PIM2, PIM3, PINK1, PINLYP, PIP4K2A, PIP4K2B, PIPOX, PISD, PITHD1, PKIB, PLA2G15, PLA2G4A, PLAGL2, PLAT, PLAU, PLAUR, PLB1, PLBD1, PLCB2, PLCB4, PLD2, PLD3, PLEKHG4, PLEKHM2, PLEKHM3, PLIN3, PLK3, PLPBP, PLPP6, PLSCR1, PLXDC2, PLXNA1, PLXNB2, PLXNC1, PMEPA1, PMFBP1, PNKD, PNPLA1, PNPLA7, PNRC1, POLE3, POLR1H, POLR3D, POM121C, PON2, POU2F2, PPFIBP2, PPIF, PPM1E, PPM1N, PPP1CC, PPP1R10, PPP1R15B, PPP1R18, PPP2R3A, PPP2R5A, PPP3CC, PPP4R2, PPT1, PRAG1, PRAM1, PRCD, PRCP, PRDM1, PRELID3A, PRKACB, PRKAR1B, PRKCB, PRKX, PRMT1, PRNP, PROC, PROCR, PRP4K, PRPF3, PRPS2, PRSS21, PRXL2A, PSD3, PSEN1, PSMA3, PSMD11, PSMD12, PSTPIP2, PTBP1, PTGER4, PTGES, PTGFRN, PTGIR, PTGS2, PTK2B, PTK6, PTPN12, PTPN2, PTPRF, PTPRJ, PTPRM, PTPRO, PVR, PXN, PXYLP1, PYCARD, PYGB, PYGL, QPRT, R3HCC1L, RAB11A, RAB21, RAB29, RAB31, RAB32, RAB34, RAB35, RAB38, RAB3IL1, RAB3IP, RAB42, RAB7A, RAB7B, RAB8B, RADX, RAF1, RALBP1, RALGPS2, RAP1B, RAP2A, RAP2B, RAP2C, RAPGEF2, RARRES1, RASAL3, RASGRP1, RASGRP4, RASL11B, RASL12, RASSF2, RASSF3, RASSF4, RASSF5, RBBP7, RBM15, RCBTB2, RCCD1, RCN1, RDX, REEP5, REL, RELA, RELB, REPS2, RET, RETSAT, RFFL, RFTN1, RGL1, RGS10, RGS12, RGS14, RGS16, RGS3, RHBDD2, RHBDF2, RHCG, RHOA, RHOBTB1, RHOBTB2, RHOBTB3, RHOD, RHOQ, RICTOR, RILPL2, RIMS3, RIN2, RIN3, RIPK2, RIT1, RLF, RMC1, RNASE1, RNASE6, RNASET2, RND1, RNF121, RNF125, RNF130, RNF141, RNF144B, RNF166, RNF169, RNF187, RNF19B, RNF207, RNH1, RNPEPL1, ROR1, RORA, RPGR, RPIA, RPL26L1, RPN1, RPP25, RPS6KA1, RPS6KA2, RPS6KA4, RRAD, RRAGB, RRAGD, RRAS2, RSF1, RSU1, RTKN, RTL3, RTL8C, RTN3, RTN4, RTN4R, RUFY1, RUNX2, RXRA, RYBP, S100A4, SACK1G, SAFB, SAMD4A, SAMD8, SAMHD1, SAMSN1, SARAF, SASH3, SAT1, SAXO6, SBNO2, SCAF4, SCAMP2, SCAMP4, SCAMP5, SCARB1, SCARB2, SCARF1, SCCPDH, SCIN, SCP2, SCUBE2, SDC3, SDC4, SDHA, SDHC, SEC11A, SEC14L1, SELENOP, SEMA3A, SEMA3G, SEMA4A, SEMA4D, SEMA6B, SEMA7A, SERINC2, SERPINB2, SERPINB9, SERPINE1, SERPINF1, SESN1, SETD3, SETDB2, SEZ6L2, SFT2D1, SFXN3, SGPP1, SGPP2, SH2D2A, SH3BGRL, SH3BP5L, SH3PXD2A, SH3TC1, SHB, SHC4, SHF, SHMT1, SHTN1, SIAE, SIDT2, SIGLEC10, SIGLEC5, SIK3, SINHCAF, SIRAL1, SIRPB1, SIRT2, SKIL, SLA, SLAMF1, SLAMF6, SLAMF7, SLC11A2, SLC12A9, SLC15A3, SLC16A3, SLC16A6, SLC19A1, SLC1A2, SLC1A4, SLC24A4, SLC25A1, SLC25A23, SLC25A29, SLC25A30, SLC25A40, SLC25A43, SLC25A44, SLC26A11, SLC27A1, SLC2A1, SLC2A6, SLC2A9, SLC30A4, SLC30A4-AS1, SLC31A2, SLC35A1, SLC35B2, SLC35E3, SLC35F2, SLC35F6, SLC36A1, SLC36A4, SLC37A2, SLC38A6, SLC39A10, SLC39A11, SLC39A13, SLC39A14, SLC39A8, SLC40A1, SLC41A2, SLC43A2, SLC43A3, SLC45A4, SLC46A1, SLC46A3, SLC47A1, SLC48A1, SLC51B, SLC5A3, SLC66A3, SLC68A1, SLC7A11, SLC7A5, SLC9D1, SLCO2B1, SLCO4A1, SLF2, SLFN11, SLFN5, SLMAP, SLX4IP, SMARCA4, SMC5, SMOX, SMPD2, SMPDL3A, SMURF1, SNAI3, SNAP29, SNIP1, SNRK, SNX10, SNX2, SNX24, SNX30, SNX5, SNX8, SNX9, SOCS3, SOD2, SORBS1, SORBS3, SORD, SOWAHD, SOX12, SOX4, SP100, SP4, SPAG1, SPARC, SPATA12, SPATA13, SPINT1, SPN, SPNS2, SPOCK2, SPON2, SPRED1, SPRY2, SPTBN2, SQSTM1, SRC, SRCAP, SRD5A3, SREBF1, SRGN, SRP68, SRSF12, SRXN1, SS18, SSBP4, SSH1, SSR3, ST14, ST3GAL1, ST3GAL4, ST6GALNAC2, STAB1, STAC, STAP2, STARD13, STAT4, STAT5A, STIM2, STK17A, STK24, STK25, STK26, STK35, STK38L, STRADB, STRIP2, STX11, STX3, SULF2, SULT1A1, SUMF1, SUMO3, SUN2, SUPT6H, SUSD6, SYK, SYNE3, SYNGR2, SYNGR3, SYP, SYT11, SYT12, SYT7, SYTL1, TADA3, TAF1D, TAF4, TAGLN3, TAMALIN, TANK, TAP2, TARS1, TASOR2, TBC1D10C, TBC1D14, TBC1D16, TBC1D2, TBC1D22B, TBC1D25, TBC1D2B, TBC1D4, TBC1D9, TBCD, TBKBP1, TBX21, TBXA2R, TBXAS1, TCEAL3, TCEAL4, TCEAL8, TCF12, TCF4, TCF7L2, TCHP, TCN2, TDG, TDO2, TDP1, TDRD3, TDRD9, TECR, TEF, TENT4A, TENT5A, TEX2, TFEC, TFRC, TGFA, TGFBI, TGFBR2, TGFBR3, TGIF2, TGM2, THADA, THAP2, THAP8, THBS1, THRA, TIAM2, TIFA, TIMM21, TIMP1, TIMP2, TIPE3, TJP2, TK2, TLE1, TLK2, TLN2, TLNRD1, TLR4, TM2D2, TM4SF1, TM6SF1, TMC6, TMC8, TMCC1, TMCC3, TMED10, TMEM121B, TMEM132A, TMEM138, TMEM144, TMEM14C, TMEM150B, TMEM170B, TMEM183A, TMEM218, TMEM223, TMEM243, TMEM266, TMEM37, TMEM52B, TMEM59, TMEM71, TMEM80, TMEM88, TMEM97, TMEM9B, TMIGD3, TMLHE, TMT1A, TNF, TNFAIP2, TNFAIP3, TNFAIP6, TNFAIP8, TNFRSF10A, TNFRSF11A, TNFRSF11B, TNFRSF18, TNFRSF1B, TNFRSF21, TNFRSF25, TNFRSF4, TNFRSF8, TNFRSF9, TNFSF12, TNFSF15, TNFSF4, TNFSF8, TNFSF9, TNIK, TNIP1, TNIP2, TNIP3, TNKS, TNS1, TOMM34, TP53I11, TP53I3, TP53INP2, TPBG, TPCN1, TPD52L2, TPM2, TPMT, TPP1, TPST2, TRAF1, TRAF2, TRAF3, TRAF3IP2, TRAF3IP3, TRAF5, TRAFD1, TRAM2, TRAPPC14, TREM2, TREML1, TRIAP1, TRIM31, TRIM47, TRIM65, TRIP10, TRIP6, TRIQK, TRMT5, TRMT9B, TRPA1, TRPV2, TSC22D1, TSFM, TSHZ2, TSKU, TSPAN15, TSPAN17, TSPAN32, TSPAN4, TTC3, TTC9, TTLL4, TTPAL, TUBA1A, TUBA1B, TUBA4A, TUBB2A, TUBE1, TUT1, TXN, TXNDC16, TXNRD3, UAP1L1, UBAP1, UBASH3B, UBE2J1, UBE2R2, UBE2Z, UBP1, UCP2, ULK3, UNC119, UNC13A, UNC13B, UNC5B, UNKL, USF2, USP11, USP12, USP3, USP47, USP53, USP6NL, UTP23, UTP25, UXS1, VAMP3, VASH1, VAT1, VAV1, VCL, VCP, VDR, VEGFA, VEGFB, VGLL4, VILL, VIPR1, VKORC1L1, VMA22, VNN1, VOPP1, VPS26B, VPS35L, VPS37C, VSIG4, VWA5A, VWF, WARS2, WASF2, WDR1, WDR91, WIPF1, WLS, WNT5A, WTAP, XIRP1, XRN1, XYLT1, YARS1, YBX1, YIPF6, YPEL2, YPEL4, YWHAB, YWHAH, ZBED3, ZBED5, ZBTB17, ZBTB4, ZC2HC1A, ZC3H12A, ZC3H12C, ZC3H12D, ZCCHC24, ZDHHC18, ZDHHC2, ZDHHC5, ZDHHC7, ZDHHC8, ZFAND3, ZFX, ZFYVE21, ZFYVE27, ZHX3, ZMAT3, ZMIZ2, ZMYM3, ZMYND8, ZNF207, ZNF263, ZNF277, ZNF317, ZNF395, ZNF404, ZNF469, ZNF470, ZNF512, ZNF548, ZNF589, ZNF644, ZNF655, ZNF697, ZNFX1, ZP3, ZSWIM4, ZSWIM5, ZYX
Column: 44319_2024_69_MOESM1_ESM.xls-HRV16_vs_MI-Associated_Gene_Name

Paper: PMC10933434 (part 1 of 3)
